Paper: PMC8748689 (part 2 of 9)
Gene lists read by software from the paper's tables and supplementary files (Rummagene). Names were converted to human gene symbols, whatever the organism studied; row order is not kept.

Column: 41467_2021_27651_MOESM5_ESM.xlsx-Supplementary_Data_2-Unnamed_10
Caption: correlation of their expression level with the ESTIMATE immune infiltration score (absolute correlation ≥ 0.**2**)  Supplementary Data 2
Genes (1233): KHDRBS1, ITK, CSNK1E, TLR3, DDX11, PTPN6, LILRB1, COL14A1, TBCA, FATE1, DOCK1, PPP3CA, EIF2AK3, IPO5, CUX1, CD2, MAX, RPL36A, IFIT3, BYSL, RPAP3, CTNND1, CCNB2, WDR4, H2AZ2, TGFA, RPL37, TCF3, RASSF5, CLPP, TCP1, HDAC2, PAXIP1, APTX, RPL35A, PARP14, TRIM28, E2F4, VPS35, MNDA, SMAD4, PRL, POM121, TP53RK, PSMB1, SPTA1, VWF, CASP3, GLUL, TRAPPC9, CCR1, PAFAH1B1, ZAP70, DDX18, RPS14, NAP1L1, KIF14, PAN2, PRLR, VMA21, RAB5IF, AURKB, ACTR1A, DARS2, RFC5, CDKN1A, DOK2, DYNC2H1, SCARB1, COPS4, TMEM171, ADAP2, RPL32, PES1, RPS18, BCAP31, IL2RA, CXCR4, RNASEH2A, RPS27A, SRC, CALM2, CD274, ELAVL1, FAS, RPL4, PIK3CA, AIFM1, MIF, XRN1, NFS1, CUL4B, CACYBP, IL10, HBA2, IARS1, SHC1, NRG1, CSTF1, HOXB8, SNRPA, TELO2, POLD1, IPO4, ARRB1, TUBA4A, PSAT1, ITPRIPL1, NFKB1, SNCA, INSR, MCM7, ENO2, PDCD11, CENPE, CTSC, AURKA, AOC3, FYN, PSMB9, MYO5A, CSE1L, PTGS2, GTSE1, HNRNPK, CD3G, ABL1, ATR, CAMKK2, AKR7A2, IFIT2, NUDT21, TRIM21, SIRT5, POU2F2, PHB1, PCNA, RPS6, SSRP1, GFI1, TRAT1, FBL, MLST8, PSMD12, DCTN2, RPS10, RHOA, XPO4, RAP1A, UBE2V1, YAP1, RPL10A, KIR3DL1, TUBB2A, LGALS9, PABPC1, FASLG, CDK4, CSK, DDX19A, MDM4, RINT1, IL1R1, LCP2, SOCS3, VAV1, CCT6A, RFC4, IL2RB, NCAPG, IL12RB1, CTLA4, HSPE1, POLR1G, STX16, CCND1, FLT3, PIK3CG, NONO, IRF4, ATG2A, NFKB2, TOP1, LRRC40, RPLP1, RPL13, ESR1, LARP1, ITM2B, FHL1, ETS2, WDR18, BIN2, CSNK2A2, TAP2, RPS8, CD8A, LARS1, KAT2B, ETS1, OAS1, HLA-B, LAGE3, SAR1B, NUP85, UFM1, CCT5, PPP1R16A, RAB6B, RPS17, NUCLEOLIN, USF2, PIP4K2A, FAM114A2, RFWD3, H4C2, RDX, VARS1, RBM28, EIF4B, SPTBN4, WIPF1, HLA-G, GAB2, SGK1, TOMM40, IRF2, TMED7, TFAM, VIM, KIR2DS4, POLR2F, TLR9, CDK5, ATF4, RPL6, YWHAB, HLA-DQB2, DISC1, NUP93, CRY1, RPS23, RAB5C, GATA1, LIMA1, JAK1, GMPS, SPTBN1, HSD17B12, ATAD2, KIR2DL1, SFXN1, DDA1, PPP2R1A, UBB, SEC31A, GTF3C2, DLG4, CFLAR, EPOR, PTP4A3, RARS1, HSD3B7, MAP1LC3B, PSMD6, AP2A2, ILF2, RBL1, PTPRC, GFPT1, WASF2, GNB1, UTP20, RPL12, ARPC1A, STAT4, UCHL5, RPA3, PSMD7, PRKAA2, STIM1, ATP1A3, KATNB1, RPS25, RPL29, RPL3, GRIN2B, COPZ1, TNFSF13B, COPG2, UBE2I, DDX21, FBXO6, PIP5K1C, DHX35, MS4A1, IRF8, VAPA, PTPRJ, CXCL10, XPOT, ARPC2, DPAGT1, ACTB, CD33, FSCN1, KLRC2, POLR2D, CNTNAP3, FTSJ1, SDF4, CD4, ZNF146, PSMA8, BRCA2, MCM4, LILRB2, TUFM, SEC63, ANXA6, PVRIG, DCTN1, SEC22B, TUBA1A, POLR3K, WAS, RNF213, PDCD5, CCR5, DRG1, IDO1, PRKCD, HLA-DRB1, NR1I2, OAF, RBPJ, TRIM27, RPL7A, IFIT1, PLCG2, TAPBP, KCTD12, OSMR, SMAD2, MAP2K1, IRF7, LIFR, COPS5, CCT2, ELOC, VCL, CSNK2B, THADA, PTGER3, DYNC2LI1, EEF1G, CD3D, DARS1, CALM3, HGS, PLCB2, PI4KA, CCR2, GJA1, TUBB6, POLR2H, CCNA1, KIF18A, PSMA2, NOP56, ANXA1, ECT2, KCNMA1, TNPO2, CLTA, MSH2, TIMM13, CD79A, DDX51, NASP, UBA2, PIK3R3, JAK2, PDK1, BCL10, PPIF, HNRNPH1, GMPPB, GOT2, POLR1D, TRAPPC10, EIF2B1, ATP2B2, CTSD, IKZF1, COMTD1, RPL11, CD59, RAD23A, CAD, EZH2, CALM1, JUP, RPS19, CD93, IRF1, SUMO2, ANLN, RPL28, IQGAP1, PRMT1, RFC3, ISLR, NAA15, ARF6, TGFBR1, NPEPPS, JAK3, NUP37, PRPF40A, HLA-DQA2, LGR4, SPP1, GFPT2, PTK2B, MAGOH, HLA-DPB1, DDX1, KNTC1, CHST8, PHLDA3, GH1, NUP205, BANF1, TRAF6, NMD3, RPLP2, SIGLEC5, HNRNPC, GRIA1, MRE11, AP1M1, TNF, GHDC, PLK1, TRIP13, SAAL1, STAT2, DDX6, CAPRIN1, USF1, CCR7, ESD, SNRPB2, VBP1, FGR, GABRE, CDCA8, USP7, DYNC1I1, EEF1B2, NFATC2, F5, HELLS, EPS8, PAICS, RPS24, G3BP1, HTR6, CBLB, ADARB1, SAMD9L, SLC39A4, NPM1, RPSA, MPG, S100A11, HNRNPAB, SMARCA4, CSF3R, SCN2B, TLR2, GLT8D2, OCRL, HLA-F, OLA1, UTP15, POLR2A, SUZ12, NCAM1, RAF1, PRKCE, HNRNPA1, DAPP1, CDK1, HLA-DQA1, CHEK1, SF3B3, RPS6KA1, HFE, HNRNPU, IMPDH2, FAM241B, CALD1, RPL19, EIF3I, PIAS2, CD1C, H4C8, STIP1, FOS, STX5, EPRS1, IFNAR1, TIRAP, CHEK2, RCC2, AP1S1, RFXANK, RUNX3, STMN1, NFKBIA, MAD2L1, SOCS1, SYNJ1, LPAR6, PLCG1, GRB2, BRCA1, CREB1, BLNK, APPBP2, PPA1, FN1, RAB8A, KAT2A, RUVBL1, MAP1LC3A, PREB, RPS15A, RPLP0, PSMD13, PDGFRB, GSK3B, RPL23, TBCE, B2M, NIPSNAP2, RPS15, NR3C1, MCM3, DIABLO, CCNA2, UXS1, IRAK1, UBD, ATIC, RCC1, LPAR1, MAPK8, RPL18, APC, SCFD1, CBL, NT5E, TRAPPC2, FOXK2, BET1, CNBP, NCBP1, F8, MYL6, SH3GL2, ACO2, HERPUD1, FYCO1, BCAR3, DCTN4, MYB, DOLK, HCK, U2AF2, LGMN, TUBG1, TECR, UBE2N, SOS1, IFI6, CFTR, ATP5F1A, RCN2, TPP2, PRKAB1, PWP1, BIRC5, SLC7A3, MRPS17, WIPF2, KARS1, ANK3, SOCS2, IQCB1, IFI16, TNIK, BTF3, FASN, SCARB2, SVIL, GCNT2, SPTBN2, RAD23B, MR1, CHERP, TBX21, WDFY3, POLR2J, TREM2, ITGA6, CCT3, AP1B1, PSMC2, ZNG1A, AP1S3, PDCD6, RFC2, KCNJ8, CD8B, PSMD4, AHCTF1, BUB1, BTK, ERAP1, PPP2CB, KLRK1, H2AX, EPS15, PIAS1, BOP1, TUBA1C, CDC25A, CD82, HLA-DQB1, PREP, THY1, GABARAPL1, YBX1, CCT7, SLC1A5, CEP152, TNFRSF1A, IL5RA, RPL30, NCBP2, PSME4, FGD2, MCC, ELMO1, ZBTB16, BAG3, TRAPPC6A, APOE, HSP90AB1, FOXP3, RPS7, COG5, IFNGR1, RPS11, PRKACB, NUDT5, PRPF19, MCTS1, IL9R, TRERF1, PAG1, INTS7, DUSP3, LYL1, HSF1, GRPEL1, TNFRSF1B, ADRB2, TMEM223, HIVEP2, GNAI1, BTNL8, CUL1, HIF1A, BUB1B, AP2A1, VDAC1, MSN, NUP43, TPM1, SOX6, HOMER2, RFXAP, CD160, RPL35, HLA-DOB, CD68, RPS3, TMCO6, FLNC, RAB36, MCM6, PLEK, PSMB3, TAF6, RPL5, STAT5A, BCAR1, USP19, LRRK2, RPL27A, CD3E, ACVR1, BAG2, POMGNT1, SP100, ATAD3A, XPO1, PSME3, CSF1, EGFR, CKAP5, EDEM1, CDC20, COPZ2, PFKP, SLAMF1, SGSM3, ACADM, STAG1, RPL8, CD28, SEC24D, STAT1, LRPPRC, BCL6, SERPINA1, UBE2D3, SNRPA1, CCDC8, ITFG1, RPGRIP1L, YWHAZ, RPS4X, ZC3HAV1, RAD18, TFDP1, RPL31, CORO1C, CLIC1, EWSR1, SET, MRPS12, DYNC1H1, RGP1, MCM2, BATF, CDH2, HSPH1, MOV10, IRS1, IGBP1, IPO7, ESR2, RPL23A, HLA-DRA, NDRG1, PYGL, CD5, AREG, HLA-DRB5, RPL27, AHSA1, RFX5, RPA1, EIF1AX, GRAP2, SH3KBP1, FLNB, RPL36, MAPK1, SIAE, LNPEP, HSPA1B, CD244, TNFRSF14, PATZ1, MDH2, MAPRE1, MYC, LILRA3, WDR11, PRKCQ, SERBP1, UACA, LYN, CIITA, KLRC4, ATP5F1B, WIPF3, RPS12, KRAS, SMAD3, ATG4C, MAP3K5, IL2, CD80, EIF3M, RPL26L1, TMED10, PTK2, IGSF8, TCTN3, RPL14, TMEM17, MKLN1, AP1S2, PGLS, LILRA1, CARD11, NME1-NME2, RAB30, IRF5, TYROBP, DDIT3, RRM2, MET, ZNRD2, GNAI2, IFNG, PSMB8, EZR, EPAS1, CTSF, NME2, MYO19, TRIP11, EPS8L3, GATA3, HECW2, POLR2G, TREX1, DEK, FUS, NAALADL2, SOX4, GATA2, CSF2RB, FCGR2A, HNRNPF, SIT1, HEATR1, TMEM216, RAB14, POLR2I, CLIC4, PIM1, DPM2, CDK7, ATL3, CD38, RPL15, USO1, POLR2C, TPT1, ITGA8, EFTUD2, TARS1, EIF3D, NRBF2, KPNA5, PGRMC1, REL, AKR1B1, STAM2, RUVBL2, NCK1, COG8, POU5F1, PTPRCAP, LCK, NAT10, EIF2S3, ITGA4, RPL37A, H1-2, NTRK1, AP2M1, NTN1, SGTA, MYO1C, EIF3G, PECAM1, SNAP29, ACACA, HNRNPA3, HSPA9, GRK5, FIRRM, TXN, AHCY, TARDBP, MRPL40, AASDHPPT, MAZ, ILK, LRFN3, HPRT1, RPGRIP1, EPHA7, DYNLRB1, ATP6V1A, EXO1, RPN2, WDR1, EPHB4, VPS53, NOLC1, KIR2DL3, HNRNPD, DKC1, PSMB7, FCGR1A, MAPK7, POLR1C, VSIG2, ARRB2, HMOX1, FOLR1, PPIA, ASXL1, HLA-E, COPS6, YWHAH, LSM7, A2M, PRKDC, CDC37, RPS20, USHBP1, VCAM1, PTGES3, ILF3, ATP6V1B2, CDC25C, TECPR1, MYO10, PRPF40B, KLRC1, KIF2C, SMARCE1, RPL7, EIF3F, KDR, RTN4, CPSF6, FLT1, PRKACA, CENPA, NUTF2, HLA-C, ABCE1, NOS2, CTSZ, XRCC3, CTSS, ATXN1, TMEM51, H4C5, CHUK, FLNA, STAT3, TAF9, VEGFA, UVRAG, NUP107, RAE1, KPNA2, MED4, FBXW11, FCGR2C, ULK2, IL7R, TMEFF1, PML, SEC24B, HLA-DMB, KPNB1, MYH9, HBA1, SDHA, PSMD3, SRPRB, DCAF13, SP1, DDX55, KLC1, PSMA7, HNF1A, CDC6, APBB1IP, SUMO1, HCRT, ATG16L1, CPAP, CD1A, POLR2K, PRRG4, NFATC1, SAE1, CD1D, CDC50A, CREBBP, PACC1, TNRC6B, TSN, HLA-DMA, CAV1, OFD1, CCNB1, GFAP, ATE1, AP1M2, CD1B, IL3RA, CRK, PRKAR2A, LMNB1, CCT8, LMAN1, MTNR1A, SMARCC1, FCGR3A, UBA52, RANBP1, PRDM1, ANK2, ATF2, NUDC, E2F1, PIK3C3, KPNA3, RPS2, CEACAM21, A4GNT, DSN1, SHMT2, CDC42, IFNAR2, NLE1, CIP2A, SPN, MAP3K1, GHR, LAIR1, UHRF1, XRCC5, SOD2, PSMD14, CCNE2, CAND1, NR2F2, TEK, LGALS1, FANCI, STING1, GABARAP, USP10, KDM1A, RPS13, SLC39A11, RRM1, BUB3, RPL10, HLA-A, KCNA3, GBP1, RPS16, RIGI, ARHGAP25, IRF9, PDCD1LG2, ITGB3BP, CDK5RAP3, RAB1B, DTL, HNRNPA2B1, LMNA, EIF3H, IL4R, RPL24, RPL22, ITGB1, ISG15, PDHA1, RPS9, TXNDC15, SH3GLB1, HTR3C, SFPQ, LCP1, KLRD1, PLAUR, CD79B, SCCPDH, PICALM, TRAP1, RNPS1, AIMP1, EXOC5, NUF2, SNX3, RPS21, SYNCRIP, NSDHL, GTF3C3, AXL, PIK3R2, PDIA2, CCL19, EEF1D, SCARA3, EPS8L2, TLN1, AR, AP1G1, MINPP1, CYB5B, WIPI2, PSMA1, PSMD10, AFP, SPTBN5, PFN1, ARFGEF2, IL6ST, PDCD1, TRAPPC2L, SIN3A, RPL38, RANGAP1, MTHFD1, POLR1B, UNC119, TMEM33, KCNA6, KITLG, LAT, SND1, POMC, BATF2, TAP1, GART, NCKAP1L, P2RY12, PTBP1, RPL21, FOXM1, APEX1, SPI1, CLIP1, ANK1, TRAF1, HSPD1, COG3, NLRP1, FKBP3, CD247, PTPN22, EFNB1, SLC38A1, TNPO3, KIF5B, KIT, EP300, CLU, CD63, ADSS2, PEBP1, HLA-DPA1, CD74, PSMB5, FYB1, ZNF207, TTC28, ATP6V1E1, MBP, HLA-DOA, CD86, CYFIP1, ERGIC3, FAM91A1, STAU1, PIP4K2C, PA2G4, FEN1, TKT, TRMT112, TANK, HSD17B10, H3C6, MTOR, FARSA, THOC2, CCT4, CDK2, PSPC1, RAN, NDEL1, SEC23A, RBBP7, ST3GAL4, EXOSC4, DYNC1LI2, PTEN, STK11, STK25, PSMD2, EIF6, SEC24A, BCL2, GSPT1, PRPF4, CEP250, EIF3B, TRIB3, CNNM1, UFSP2, PCLAF, CREB3

Column: 41467_2021_27651_MOESM5_ESM.xlsx-Supplementary_Data_2-Unnamed_12
Caption: correlation of their expression level with the ESTIMATE immune infiltration score (absolute correlation ≥ 0.**2**)  Supplementary Data 2
Genes (1108): GORASP1, UBA2, AP2A2, FLNC, ENO1, DAD1, STAT2, PPIA, LCP2, IFNA2, ARL13B, GAPDH, IMMT, GABRE, ADAP2, SGTA, ITCH, PSMA2, GFI1, PSMB7, POLR3K, HNRNPD, TRIP11, CD55, TMED10, SATB1, VDAC3, RPL15, LTA4H, UBC, RIGI, BATF2, EIF3H, LCP1, YES1, RPL35A, POLR2J, IGHMBP2, TM2D3, ITGB3BP, SOD2, PYGL, PPARA, H4C1, PCBP2, VBP1, KIF2B, CSNK1A1, IFIT1, RPL10A, RPS13, ARRB2, SEC61A1, SPI1, JUP, HSD17B12, PTK2, PPP4C, PIK3R3, RPS15A, CD86, B2M, EIF3L, TECPR1, PRLR, PDCD6, SOCS3, H4C2, PRKAR2A, SLC25A3, NCAPG, NUDT5, CD160, CCR5, DCTN4, MCTS1, CHD4, CSTF1, PTPRJ, CACYBP, SDF4, CSF3R, SOCS1, AP1G1, EFNB1, CTSS, RAB1A, FH, SACM1L, IRF4, FBXO6, FAS, SEC23IP, OAF, CCT8, WDR48, RFC4, CYC1, DNAJA1, CD79A, EIF1AX, COMTD1, GATA2, RPL4, ATP6V1C1, CLPP, DDOST, ELAVL1, CUL3, LYPD3, SCARA3, TMF1, H4C4, NFKB1, RPL26, POLD1, CD244, UHRF1, BOP1, EIF3M, VIM, WWOX, DSN1, EEF1G, ERGIC3, IFITM1, POLR2D, CXCL10, HCRT, ACVR1, VMA21, MCM6, PSMD9, JAK3, SORT1, RCC1, LRFN3, PARP14, FAM241B, SMURF2, SH3GLB1, TUBB3, PARP2, COPS4, ANXA1, NFKB2, RIF1, PIP4K2C, RDX, RPS9, ATF4, KAT2A, NDRG1, SOX4, HEATR6, EIF6, VAC14, XRCC6, FYN, RPL3, STAT4, CUX1, POLR2G, RPL14, PSMD5, RPL37A, IFNA8, SIRT5, IL1R1, RAD23A, PTPN6, IRS2, IRF5, ELMO2, FIRRM, BCR, CD59, HSPH1, STAT5A, ESD, IFI6, SEC22B, CCT2, APP, HDAC4, PTGS2, RNF213, RPL13A, AP1M1, TOMM40, ESR2, CDCA8, HSPD1, MYCN, NCK2, WRAP53, PRMT5, GOLGA4, EGR1, RPL22, PRKACA, HPRT1, FOXK2, PRPF19, PGLS, STX6, COL14A1, RPS19, YWHAE, GOSR1, SGSM3, PPP2CB, WASL, MAX, IFIT2, HNRNPA1, IKBKE, SNX3, TPR, STAT5B, UBD, SYNJ1, TRERF1, MTNR1B, FAF2, RPSA, EIF2AK2, VPS53, SIN3A, AGTRAP, SSRP1, HSD3B7, SFPQ, RPL36, HSPE1, LPAR6, TXNDC17, PDHA1, CEBPA, SPN, STAT1, BAIAP2, TYK2, RPA3, POMC, TFAP2C, NF2, EIF4B, RPL21, TAF6, GH1, XRN1, ANAPC5, IFNA13, STIM1, IQGAP1, ARHGEF1, SYVN1, NCAPH2, RPGRIP1, VARS1, IFNA5, SLC39A4, ALDOA, PSMB9, NUTF2, MINPP1, USP7, FLNA, RPL23, PWP2, PSMD13, SPTBN5, AURKB, SRC, RPL10, RAN, IFNA14, RFX1, EXO1, FCGR2A, NME2, SERPINA1, IFI16, PTBP1, DUSP3, KCTD12, TPM1, FCGRT, ZBTB20, FAM114A2, HNRNPC, TRIB3, ITFG1, RPS11, DDB1, PTPN1, SREBF1, USP22, RAD51, FCGR1A, CDC6, HTR6, PRKAA1, EEF1B2, FGD2, GOLIM4, IRS4, LAGE3, HSP90AB1, WDR1, WDFY3, SOS1, H4C13, RAE1, MCM7, GATA3, RTN4, RUVBL1, ATG12, TMEM115, CALU, PDIA2, LIMA1, RRM1, STAM, TUBA4A, HDAC3, SET, KBTBD7, PDCD6IP, IL22RA1, CDC25C, DOK2, ATP5F1C, ASMTL, BIRC5, RALA, CD5, DYNC1I1, EEF2, PPP1CC, FARSA, CTSC, CSNK2A2, FYB1, SIGLEC5, RPL24, DDX51, VCP, HMOX1, ARPC1A, AIMP1, FOS, RPS3A, SCAP, NOTCH1, DIABLO, GSK3B, LILRB2, CDC50A, SNRPA, CDC25A, NDEL1, PIP4K2B, PWP1, IPO5, CHEK2, AKT1, EGFR, DYNC1I2, WDFY2, GOLGA1, BUB3, CANX, RPS15, TRAPPC10, COPS6, CORO1C, BTK, SSR1, RAB11A, RPL8, EPS8L1, RPL18A, TNFRSF14, DOLK, MAP1LC3A, IL6ST, KPNA2, PLEK, TCF3, TNF, RASSF5, CD79B, CNNM1, CD274, GRPEL1, COPB2, CHUK, H2AZ2, H3C6, HLA-G, DNAJC1, EEF1D, E2F1, NCBP2, GHR, CCR7, EIF3F, H4C3, PXN, IFNAR1, MLST8, JUNB, STMN1, AIFM1, RPL13, CYFIP1, RPL38, CD68, FN1, PML, ILF2, EXOSC4, GCC1, RPA2, IFNAR2, PICALM, PDCD1, CSF2RB, TNFSF13B, IFNA1, TOMM22, EZR, H2AX, MAGEA6, KHDRBS1, KLRC2, CSF1, HNRNPA2B1, HIP1R, PRRG4, CDC20, UBE2G2, KLRD1, RPS10, KLRC1, OCRL, KDM1A, PSMC5, ABCF1, RPS6KA1, ZNRD2, PRB4, EIF3G, RPS4X, AXL, TAF9, RNF139, NUF2, GAB2, ALDH3A2, CCNB2, RPN1, HNRNPA3, TAP1, ZC3HAV1, VDAC2, SURF4, NOP56, SUMO1, CD63, ESR1, TPM3, MTNR1A, UXS1, PRKCE, WBP1, GLUL, RPL35, KCNA6, STAM2, DCTN3, DHX9, AOC3, LPAR1, PPP1CA, CALM1, ULK1, SELENON, SNRPB2, IMPDH2, VIPR1, SUMO2, PCLAF, CTSD, SMARCA4, ATIC, PATZ1, RCC2, BRCA2, POLR2K, ITGA4, TELO2, MRPL40, ERBB2, PDGFRB, NUP107, PIK3C3, PSMD10, RNPS1, SIAE, PRDM14, DDX11, FEN1, RPS5, CCND1, PPP2R1A, YBX1, ILF3, BYSL, CHEK1, ATF2, IRF7, HNRNPU, NFATC2, MRPS12, POLR2F, TNRC6B, ARF1, CNTNAP3, INPP5D, CD247, PPP3CA, ITM2B, NLE1, HLA-C, EIF2B2, LYL1, USO1, NSFL1C, RPS17, SQSTM1, RPS27A, FYCO1, TLR2, SEC24D, H4C9, WDR4, SAMD9L, SF3B1, RNF170, IRS1, IFNGR2, PTPRC, PCNA, PLCG2, NUDT21, POU2F2, FUS, RPS12, TMEM63B, GPR50, IL10, PSMD4, HFE, TUFM, HNRNPAB, KIR3DL1, TANK, CCL19, FHL1, TBX21, AHCYL1, DCTPP1, MCM2, PRKAB1, CRY1, MNDA, CD38, BAG2, NAT10, XRCC3, RPL27, HINT1, GLRX5, PREP, YAP1, LMNA, ATM, TLR3, AKR7A2, UFM1, PSMC3, IRF2, IL2RA, PRKCQ, RPS16, CD2, INSIG2, CD80, TNIK, POLR1D, RPL23A, WDR11, CCND2, CUL2, RBM14, ERP29, TRAF6, SEC24C, DOCK1, CLU, MCM5, ATP5PO, RPS25, NSMAF, ZAP70, GOLGA5, SLC7A3, SCARB2, MAP3K5, MKLN1, SCLT1, MR1, IRF9, AP1S2, GBP1, TMEM171, ATP5F1B, PTPRCAP, FANCI, EIF4G1, DCTN5, RB1CC1, RPL5, CPSF6, CD44, LARS1, HSPA1A, POLR2E, RFC3, EEF1A1, CBLB, GCNT2, CAV1, RPS7, SAAL1, STRAP, DLG4, FASLG, ATP6V1B2, CTSZ, PA2G4, IL7R, MAD2L1, IL2RB, TUBB, CCDC8, SFXN1, EIF3B, RPL32, ADRB2, IL3RA, LDHA, SLAMF1, FLT1, TAB1, COPA, PRDM1, LILRB1, IRF2BP1, CTNND1, KLRK1, RPL6, ATG16L1, RPLP0, GOLGA2, FAM91A1, GTF2E2, CDC37, FBL, TLR9, YWHAB, FAU, EDA, H4C6, TAP2, TUBG1, ITGA6, FOXL1, CCT4, PTCH1, APEX1, ANXA6, UBL4A, DAG1, TNFRSF1A, RUNX3, RPAP3, FLNB, SNRPA1, PSMD6, HLA-B, KLHDC10, TRIM28, SOD1, SEC16B, OLA1, SLC25A5, MAGOH, RIOK2, TFG, MIF, RPS18, PIAS1, RANBP1, COPZ2, IL2RG, PSMD3, PHB1, SYS1, RGP1, RPL17, IDH3B, HDAC2, GNAI2, RAB10, ATP2C1, OAS1, SLC2A4, TFE3, ATR, NFATC1, NUCLEOLIN, HNRNPM, PRKN, TAPBP, GMPS, CENPA, PGD, RPL12, TBCA, RFC2, RUNX1, KIR2DS4, PRPF4, NUBP2, NPM1, SCN2B, CSNK2B, RPS20, VCAM1, FGR, COPS5, DCTN2, RPS3, SEC24A, HIVEP2, TNFRSF1B, CD8A, TNPO3, MS4A1, GALT, RPL37, CDC42, GMPPB, TGOLN2, NEDD8, COPG2, MME, UBA52, PRKACB, COPS3, CLIP1, RPL31, IFNG, F5, AP1S1, MICA, ATG5, SVIL, PDHB, IFIT3, MRPS17, WIPF2, PRKAG2, IL12A, PDCD1LG2, PHKG2, EIF2S3, PTPN22, EPHB4, NTRK1, KLC1, SPTA1, HARS1, KIR2DL3, NLRP1, ANXA2, UBE2D1, RAF1, RPS14, PFDN5, LMNB1, DLD, DTNBP1, MBP, MATR3, KIR2DL1, PINX1, DCAF13, APOE, SH3GLB2, VPS54, DYNC1LI2, MYH9, PAICS, LGMN, RPL27A, PES1, MSH2, CD3D, GRK5, AMBRA1, DRG1, CCT5, STING1, ERAP1, RPL19, PHB2, AFP, KIF5B, DYNLL1, ULK2, BAG3, KDR, RPS29, CASP8, NRBF2, NUP62, CD33, SNTA1, RPL30, IRF1, CD3G, PSMC6, TSN, DYNC1H1, HDAC1, CDKN1B, SKAP1, A2M, BCL6, TMEM223, PRKCD, SAE1, MPG, NCKAP1L, RPS21, ACTN1, MCM3, NEDD4L, JAK2, COPZ1, C1QBP, MAZ, MAPK8IP2, PIK3CB, DDIT3, TRMT112, RPL7A, RPS23, UFSP2, TPP2, DYNC2H1, STAT3, ARPC3, S100A11, CUL7, ATAD3A, TIMM13, RFXANK, SRP14, PDK1, EFTUD2, NFKBIA, ATP6V1A, LAT, TYROBP, CDKN1A, INS, PRMT1, TRIM21, CHERP, RPL28, CTNNB1, KIT, RPL29, CDK1, ACTN4, VDR, RUVBL2, GSTK1, MCC, CDK7, NCSTN, STK25, RORC, LIFR, CCT3, CD4, ITK, EPRS1, NASP, SNRPD1, RPS24, NR2F2, SAR1B, LMAN1, GOLGB1, IFNGR1, GOSR2, BRCA1, TMEM160, PECAM1, NUP50, ACACA, ATF7IP, NFS1, RPA1, NUP37, CDK4, MSN, CYCS, PDCD5, ARPC5, EIF3D, AHCY, POU2F1, HCK, TSC22D1, MOV10, LRRK2, HLA-F, NSD2, TRAP1, HLA-E, LILRA3, GCC2, PSMB3, NCK1, FOXO3, FKBP3, TARDBP, RPL7, CD3E, POM121, PAK1, MAPK7, WIPF1, HLA-DPA1, LAIR1, DERL1, CFLAR, RAB5C, LGALS3, SYK, IGF2BP3, ATXN1, AMFR, IGBP1, CD28, ST3GAL4, IARS2, SUPT5H, EWSR1, POLR2I, NUDC, KLRC4, POLR2L, TLN1, TRAF1, RAB6B, HSD17B10, SMARCC1, RAB8A, ATP5PB, DNM2, SF3B2, SIVA1, RPL36A, CBR1, IDO1, PTPRK, WDR45, CAPZA2, TMEM51, MAPK8, EXOC7, RPL18, CCT6A, RPS8, ATP5MG, CD9, PSMC4, BIN2, SP100, CCNB1, XPO1, MDH2, KAT2B, CYFIP2, RARA, FSCN1, PLAUR, NIPSNAP2, BTF3, RBM8A, KCNMA1, KIF2C, CSE1L, MSH6, RINT1, COG3, FOXP3, CS, IFNA6, TRAPPC6A, CD8B, PLK1, ARRB1, POLR1C, NAP1L1, RP2, RPS2, GRAP2, LGALS3BP, TECR, IL12RB1, BET1, EIF2B1, DISC1, ETS2, HSF1, RNASEH2A, FLT3, CRK, UBE2I, UBE2D2, CTLA4, ELOC, RPS6, AP2A1, CCR1, JUN, DKC1, OSMR, SHMT2, DDX55, HLA-A, RAB7A, PPARG, LILRA1, MYO5A, IFITM3, DDT, BANF1, PLCB2, LSM7, IKBKB, ANK2, KATNB1, ALDH9A1, TXN, STX16, AKR1B1, IPO4, EPAS1, RPLP1, P4HB, GABARAPL1, SERBP1, NUP133, HSPA4, NONO, LGALS9, IL2, EIF3I, ATP6V1H, PIK3R1, CCR2, KCNA3, TRAT1, CD1A, RPLP2, TUBA1B, HRAS, FCGR3A, CA14, RPL11, CCT7, RBBP7, COG8, SMARCE1, PHF11, ATP1B4

Column: 41467_2021_27651_MOESM5_ESM.xlsx-Supplementary_Data_2-Unnamed_14
Caption: correlation of their expression level with the ESTIMATE immune infiltration score (absolute correlation ≥ 0.**2**)  Supplementary Data 2
Genes (576): FCGR3A, CCT2, PHB1, CD33, SOD2, KLHDC10, HCK, FLNC, FKBP2, ALDH3A2, CCR2, GOT2, ATM, FBXW7, ATP6V1B2, PVRIG, TREX1, KIR3DL1, DDB1, HLA-DPB1, ARFRP1, CD86, CD160, GFAP, WAS, RAD23B, RBPJ, IFNAR1, NDUFS1, ERLIN2, TANK, POLR1B, NEDD4L, PML, NIPSNAP2, HMGCS1, FHL1, PSMB5, KIR2DS4, DOK2, PFDN5, ELMO1, FLT3, CD93, PSMD2, RBM28, THY1, DHCR24, TFDP1, CD1A, MCM4, STAT1, CCR7, PSMB8, SFPQ, PRPF40B, COL14A1, TRIM21, GTF2B, EFTUD2, DYNC2LI1, ATP1A1, CD63, TRIM28, NTRK1, IL12RB1, TSR1, FYN, PAICS, MAPK1, CS, PLCG2, INTS7, PECAM1, IL4R, GTF3C2, TMED2, CSF3R, AP1M2, DDX1, GATA3, HLA-A, GSPT1, CYFIP2, RCN2, BATF, STAT4, RAB1A, HNRNPU, STAT5B, TAP2, PTPN22, CYCS, IMMT, B2M, YY1, SEC61B, LYN, FGD2, PTK2B, XPOT, ETFA, CAD, EIF3C, OSMR, RPGRIP1, FYB1, IRF9, KCNMA1, PIK3CG, MR1, TNFSF13B, FOXP3, AR, TEK, HERPUD1, CD79B, NLRP1, PSMD3, KIT, CFLAR, CSF2RB, CHST8, CCT4, KDM1A, ATAD2, RHOA, RAP1A, KCNJ8, IPO4, MSH2, KIF5B, IL2, CD1D, SYVN1, DAPP1, IKZF1, KDR, PTPRC, ANK1, CRKL, IRF2, MOV10, SP100, PIP4K2C, YWHAZ, ACACA, HSD3B7, CD59, APOE, NARS1, CARD11, VPS52, THOC5, ESR1, OAS1, KLRC4, CAND1, KCNA3, CTLA4, CD2, ADARB1, IL1R1, PTPRJ, PRKDC, WIPF1, ADAP2, ADSS2, CLIC4, CBLB, ACTB, SIGLEC5, SUMO4, HSD17B12, HLA-DRB1, IFI16, KCNA6, SAMD9L, PSMD14, RRM1, IRF7, IFIT1, FCGR1A, HLA-DQA1, BLNK, TUBA1A, BIN2, RUNX3, GFI1, JAK1, FLNA, DEDD, ITK, LNX1, PTPN11, IARS1, DARS2, USHBP1, DCUN1D1, STAT2, FOXK2, NCAM1, C1QBP, CTNND1, IL2RG, TOMM22, HLA-B, TMEM63B, PFN2, GFPT2, FGR, FASN, GNAI2, SIT1, LYL1, SYNJ1, XRN1, CALR, GMPS, HLA-C, KBTBD7, CD244, XPO1, SSR4, EPAS1, IFNB1, LRRK2, ANK2, SEC24D, IFITM1, LPAR6, GRAP2, RFX5, NAA15, KLRC2, HLA-DMB, ITPRIPL1, SCN2B, MAGEA6, FCGR2C, HSPA4L, SLAMF1, RASSF5, LILRB1, HECW2, SERPINA1, KPNB1, NFATC2, EDEM1, NCBP2, NFKB1, GOT1, RPA1, YES1, VIM, STRAP, IFIT3, CCT7, ZBTB20, TUBG1, DISC1, DKC1, CD81, IL6ST, OAF, LGALS9, MAP1LC3B, NCKAP1, GATA2, ILK, CD3G, HLA-G, TLR9, TNPO3, XRCC5, PDCD1, CCR1, RUVBL1, GRK5, IL10, PRKCQ, CCT6A, CD28, ATP5F1B, CTSD, TYK2, ARHGAP25, ISG15, IFNGR2, FH, ETS1, IFNGR1, AHCY, VWF, CSE1L, PTPN6, PSME4, HLA-DRA, FBXO22, HNRNPF, KIR2DL3, FCGRT, ISLR, PLCB2, RAB30, DRG1, UCHL5, SPTA1, MYL6, SH3GLB1, MNDA, TFRC, TLR3, F8, EIF4G1, CYC1, CKMT1A, STK4, PAXIP1, BCL2, PDCD1LG2, TYROBP, PPP1R16A, SPN, LGALS1, YWHAE, LCP1, AP1S2, CD1C, STAT5A, TTLL12, ATG12, FOXL1, TLR2, MSN, PTPRCAP, HLA-DMA, TAPBP, HDAC2, USP7, ILF2, CCL19, POLR2D, KLRD1, PAG1, HLA-DQB1, CIITA, CXCR4, CXCL10, GART, P2RY12, CKMT1B, MSH6, ERAP1, SPI1, ARRB2, HMOX1, PSAT1, BATF2, KLRC1, PSMB9, ARPC1B, SOCS1, HIVEP2, NUP205, CCND2, ARV1, PRDM1, IFIT2, DLG4, SYNCRIP, SOCS3, LRPPRC, ARHGEF1, GAB2, NF2, CTSZ, INTS2, CD8B, IFI6, ITGA4, DDX21, APTX, STAM, HSPA9, GLT8D2, IRF4, HLA-DRB5, FAS, HEATR1, LILRA3, AOC3, RIGI, TRAF1, IL2RA, HLA-E, TSN, NR3C1, FGFR3, CSF1, POU2F2, NUCLEOLIN, CLTC, INPP5D, TLN1, GSTK1, LILRA1, CDC73, ZBTB16, IFNG, IPO9, GRIA1, PRPF19, LIFR, MAZ, AHCTF1, OLA1, TRAT1, HLA-DOA, KIR2DL1, YWHAQ, EPRS1, PHF11, HLA-DPA1, DHX9, HLA-DQB2, PPP5C, HLA-F, VPS54, ZAP70, STING1, CCR5, IRF3, NFKB2, EPS8L2, RBM14, TRAF2, SSRP1, CKAP5, CD79A, POLR2H, SREBF2, TXNDC15, MAGEA1, JUP, GBP1, RAD21, ACAT2, IRF5, CD8A, VDAC3, PSME3, TREM2, CD5, TBCE, FBXO6, NCKAP1L, JAK3, IRF8, CALD1, CD4, LILRB2, MAX, USP22, KAT2B, KLRK1, DLD, FCGR2A, TNFRSF14, NFKBIA, PIP5K1C, IDO1, SH3KBP1, CD274, TNFRSF1B, GSK3B, PIAS2, CD1B, TBX21, PTBP1, IARS2, VCAM1, ATP1A3, VARS1, NOLC1, GTF3C3, AXL, LCP2, HFE, RNF2, MAPK13, COG7, VAV1, PTP4A3, FASLG, LAIR1, CD247, PIK3R1, PDGFRB, SREBF1, CD38, PIP4K2A, IL7R, ANK3, FATE1, FN1, ANXA6, LCK, UBD, EIF3B, CHERP, PSMD12, CCT3, TAP1, XPO7, GABARAP, TOMM40, NUP133, INSR, PRMT5, IL2RB, SLC25A1, IFNAR2, XRCC6, SKAP1, USF1, TNF, ARPC4, CD74, KPNA3, APBB1IP, CTSS, PEX19, PLEK, IFITM3, RAB10, CD80, EPS15, TMEM17, CEACAM21, RNF213, ASMTL, IL3RA, PLAUR, LGMN, HLA-DOB, BTK, FLT1, CCNE2, GATA1, MS4A1, CD3D, IRF1, RFC5, MDH2, IL9R, PRPF4, PRKAG1, TRAP1, HLA-DQA2, TUBA1C, DCAF13, JAK2, PES1, IL5RA, PIK3R2, CD68, CD3E, MYO19, ITGA8, YKT6, LAT, KCTD12, PARP14, A2M, DOK1

Column: 41467_2021_27651_MOESM5_ESM.xlsx-Supplementary_Data_2-Unnamed_16
Caption: correlation of their expression level with the ESTIMATE immune infiltration score (absolute correlation ≥ 0.**2**)  Supplementary Data 2
Genes (1042): RUNX1, ASXL1, TRAPPC6A, PRKAG1, TUBG1, CSF3R, PLCG1, KDR, ARPC1B, PTCH1, PIP5K1C, KLRC4, IRF2BP1, MCFD2, WDHD1, MET, PIM1, SAMD9L, PPARG, HSPA5, DDX19A, RTN3, USO1, SUZ12, KCNJ8, PSMD9, TXNDC17, RXRB, ARPC5, INSR, RPL35A, RFXAP, P2RY12, ACAT2, CDC5L, BRIP1, FEN1, SMC3, FOXP3, DAD1, OSMR, ANXA11, RBM14, LMAN1, PECAM1, LGALS3BP, KIR2DS4, PIP4K2B, ARRB2, NUDT5, RPGRIP1, CD79A, ZNF146, WDFY3, LCP2, CNBP, CHERP, FUS, ARPC2, TMEM51, IFIT2, RPS6KA1, IFNGR1, BATF2, SMARCA4, EIF3D, DYNC1H1, HNRNPD, POMT2, B2M, PFDN5, OCRL, ETF1, COPZ1, RPS23, BTRC, DYNC2H1, DERL1, NME1-NME2, PRKCD, CCND2, TNIK, NUCLEOLIN, CBL, TUBA3D, PYGL, TRERF1, NCAPH2, FYB1, MMS19, PARP2, SERPINA1, SOD1, CFL1, IRF8, DDX11, ARHGAP25, CCR7, SIAE, SH3GLB2, GSTK1, ARF6, MAPK1, PATZ1, FCGRT, CD1B, MCM3, TUBB6, RPTOR, DDX55, ATG2A, LGALS9, RB1, H2AX, RPL27A, RPN2, CAV1, TTC28, NFATC2, LCK, FGFR3, SMAD2, CAPZA1, SPP1, ATG4C, STAT2, RPS8, RUNX3, OAF, STAT1, CTSD, HLA-A, PA2G4, ALDH9A1, CEP250, UCHL5, DPAGT1, RPL26L1, PSMD3, DHX35, PDPK1, MYH9, RPLP1, INPP5D, GOT2, SGTA, TTC13, EXOC7, TRIM28, LZTS2, PIK3R2, NLE1, HLA-E, TMED10, ATP1A3, ATL3, CALD1, IL3RA, PSMA4, RORC, CA14, PNKD, CENPE, RARS1, HDAC2, SCN2B, HLA-DPA1, NASP, IFI6, CANX, CTNNB1, PLAUR, COG4, GLUL, SUCLG2, UBQLN1, FAS, GMPPB, BTF3, RNPS1, MYL6, PRKDC, TCF3, MATR3, HSD17B10, IGHMBP2, KLHDC10, DNAJC1, ARL1, CLIC4, ERAP1, HPRT1, YAP1, PPP1CA, TMED2, SMC2, PDHA1, COG8, HCK, ACTN1, DHX9, RFC3, CLU, H4C11, RPL13A, MICA, TMEFF1, KBTBD7, LGMN, IFI16, CKMT1A, SRP14, TMED7, CSK, PRKAA1, NFKB1, RPS6KB2, HLA-G, CD79B, SOCS3, NOLC1, LYL1, LILRA3, IRF2, COG1, RAB5IF, IRF1, HLA-DOB, ATP1B3, HLA-DQA2, RAD21, VAC14, CXCL10, TAPBP, PSMA8, PSMB8, TLX3, IL2RG, NCKAP1L, RPL31, CHEK2, PGLS, VAV2, LARP1, SLC1A5, IPO5, EGF, ANKRD17, RNGTT, SPN, KAT2A, CD4, GRAP2, VARS1, ACTG1, TNF, RAB7A, HNF1A, CFLAR, PHF11, CD8A, PCBP1, HLA-DPB1, TXN, ARHGEF4, F8, JUNB, VAV1, IFNA8, RPS6, UBA52, ACADM, PTGER3, IFNA13, CDC25A, HEATR6, CARD11, SEC22B, NPHP1, RPS20, PDCD1LG2, AGTRAP, CKMT1B, SOX6, UXS1, PDIA2, SH3GLB1, PPP2R1A, TPT1, CD81, PARP14, ZDHHC17, HNRNPA1, CNNM1, TRAP1, IFITM3, HNRNPU, PLCB2, VIPR1, NFKB2, PRPF40B, PXN, TELO2, IRAK1, VCAM1, SVIL, GDI1, RPA3, TAGLN2, ACTR1A, RPL37, PIK3R3, CD44, CD1C, RAB5C, VDR, CRKL, ARFGEF2, SPTBN4, WDR18, INTS2, LTA4H, THADA, CTSZ, UBC, IL12RB1, FN1, DNMT1, MYB, UPF1, FASN, GRIN2B, KPNA5, IRF9, GSK3B, ERGIC3, PDIA4, NRBF2, SSR4, PAXIP1, CALR, XPO7, RPS9, RPS15A, SOD2, CLASP1, CD80, MYCN, TRAPPC3, ATP1A1, SCLT1, CAPZA2, RPS3, MME, DDOST, DDX51, EIF3C, TREM2, TAP2, RP2, FBXO6, FCGR2C, STAT6, LNPEP, TRMT112, SFXN1, MS4A1, TRIP6, PSPC1, FBXO25, RPS13, EPRS1, POU2F2, NONO, PTPN11, PAFAH1B1, USP7, CD3D, RPS12, RASSF5, ACACA, FLT3, TNFSF13B, IL2RA, CDKN1A, RIF1, KLRD1, ITGB1, SPTAN1, VIM, SLC38A1, PDIA6, AREG, NUP37, STAT5A, GFPT2, POMC, FANCI, WDR45, FLOT1, DDT, SPTBN1, PNP, AP2S1, CD3E, PTPN1, SMARCC1, TRAPPC1, HNRNPA2B1, KIR2DL3, BOP1, ELAVL1, PLCB1, FCGR2A, ESR1, HSPB1, CD1D, HTR6, IFNG, SUPT5H, CPSF6, KLRC1, LDHA, AXL, PTPRCAP, SRD5A3, FOXL1, AFP, EEF2, EIF2S3, PTGS2, LILRB1, NUP93, HLA-DQB1, IFNAR1, TUBB2A, IRS4, RPL10A, RB1CC1, PSMA3, PSMA1, CD8B, KRAS, MRPL40, SDF4, PAN2, WIPF2, RIGI, ADAP2, HSP90AB1, TNFRSF10D, CD5, SOCS1, HINT1, MYO1C, HIP1R, TYROBP, HLA-DQA1, BET1, SEC16A, AASDHPPT, SH3GL2, RBX1, RPS29, IRF4, NOP56, KPNA6, USP19, IFITM1, CCR5, CISD2, PRKN, AKR7A2, POLR2B, CSNK1A1, TRAPPC6B, IFIT3, KITLG, ATF1, GABARAP, EIF3M, SURF4, PTPN22, PRDX3, FARSA, HMGCS1, NTRK1, TARDBP, TRIM27, NUP153, NCAM1, ECHS1, HLA-B, CEBPA, NDRG1, WAS, MAD1L1, AP1S2, LPAR6, TLR2, KHDRBS1, ANXA1, PFKP, P4HB, RPL11, FBXW11, RAC1, CD74, TAF6L, INHBC, A2M, LCP1, KNTC1, SUMO3, DDX1, IDH3B, TERF2, HERPUD1, WASF2, BTK, PREB, ATG10, RPS27A, ATG5, RBM8A, HTT, CD3G, PTPN6, IRF3, MAP3K5, NME2, PIK3R1, SF3B3, KAT5, ATP6V0A1, RPS14, TCTN1, MIF, H4C8, PPIB, CSE1L, TCP1, LYPD3, ACTR2, HNRNPM, KATNB1, BLNK, SAE1, AP1M1, HLA-DMB, GAB1, WDR11, SUPT16H, PDS5B, ADRB2, TMED3, JAK2, MTHFD1, IL4R, PDCD1, RPS24, RAB1A, IFNA2, TNFRSF14, CD2, BIN3, TCTN3, ABL1, TANK, OAS1, TNFRSF1B, PLS3, CD86, CASP8, MTOR, CD160, CHUK, DYNLL2, FBXO22, RAB36, CS, KLC1, XRCC3, PTPRJ, RAB6A, HSD3B7, H1-2, TFE3, CD244, CCL19, STIP1, U2AF2, TGFBR1, BAG3, PFN1, KIT, FAM114A2, RPL23, H4C14, PDGFRB, SEC24D, CCR1, CD68, TFG, RBBP8, LMNA, NFKBIA, SYNJ1, LILRA1, SKAP1, TEC, GOLGA2, HTR3C, INTS4, TAF5, HNRNPR, S100A11, DNAJB1, HNRNPUL1, APEH, PTPRC, TPM1, VPS53, HDAC6, PABPC1, VCL, BIN2, WDR48, MAPK8IP2, TRIM21, STMN1, LSM1, IL9R, UBR4, AP2A1, TRAT1, PTEN, EPHB4, ATAD2, CTSC, NUDT21, PIK3CG, KIR2DL1, CLN3, IRF7, TMEM63B, CD63, HSPE1, TAP1, ATF7IP, CTLA4, SIAH1, MCM4, CD33, CD59, MAGOH, USP22, KNG1, IDO1, UBD, GOT1, ANXA2, COPB2, POLR2E, RNF213, EEF1A1, SPTB, NUDC, JAK3, SREBF2, ATP5PB, WRAP53, CSTB, VPS52, RPS19, SLC7A3, PTK2, YWHAG, STING1, CYFIP1, CAMKK2, EIF3I, XPO6, SNX3, IKZF1, GRIN1, HDAC4, TNPO3, APOE, PSMA6, AP1B1, RAB6B, IL7R, HLA-DRB1, IQGAP1, GFI1, GJA1, CSNK1E, NLRP1, MINPP1, CALU, UBE2D1, APPBP2, NCBP1, IFNA1, AKR1B1, RPL30, TKT, HLA-DQB2, IL2RB, FASLG, PSMA2, ISLR, LGALS1, PFAS, DDA1, REL, ACVR1, IL12A, MAPK8, SHC1, ITGA4, ANK3, PIAS4, ITK, PLEK, ERP29, ZAP70, MAX, MYO5A, NCKIPSD, SPTBN2, EWSR1, IL22RA1, IKBKE, FCGR1A, CHD4, HDAC5, E2F1, DLG4, GRB2, MYO10, HUWE1, COL14A1, RANGAP1, GOLGA1, NR1I2, MAZ, SF3B2, TPR, SIT1, POLR2L, OBSL1, H3C6, ABI1, RHOA, SLAMF1, TMED9, ATP2B2, LNX1, RABGAP1, BCAR1, IL10, BAG2, FLNA, SSR1, POLR1B, CAPN1, COPZ2, LILRB2, BAIAP2, ARPC1A, CYP1A1, DAPP1, SSRP1, PSMC2, FBXW7, RPS17, CD93, NCKAP1, NCK1, CUL3, FGR, PPP3CA, ARPC3, CALM1, PHLDA3, GNAI2, CREBBP, SRC, XRN2, CYFIP2, HLA-DMA, STAT5B, PRKCZ, SYK, CHRNA9, CSNK2A1, KCTD12, CD247, GBP1, AP1G1, RAB8A, HIF1A, SOS1, SNRNP200, PRKCE, EIF2AK2, TNPO2, SEC31A, LYN, XPO4, FYN, RPLP2, GTF2B, HLA-F, TOMM40, ACTB, ATP2C1, NOTCH1, UHRF1, CD28, SPI1, ILF3, TRRAP, FOXO3, MTNR1A, EDEM1, SDHA, MRPS12, RAP1A, BCL10, TNFRSF1A, MCTS1, PML, RPN1, KIF2A, NUP133, PSMB9, CEP152, IKBKB, ILK, MR1, USP10, LRFN3, PEDS1-UBE2V1, DOK1, VHL, SET, EPS8L1, TLN1, NEDD8, TPM3, SEC24A, ISG15, PI4KA, CXCR4, PRLR, PCGF2, RAF1, BCR, FGD2, PDCD11, PPIA, TGOLN2, DHX30, FOLR1, TUBA1C, IFNGR2, PRRG4, COPB1, CD274, STAT4, RPL26, NUP54, UNK, ULK1, PRDM1, POLR2K, EIF4A1, HADHA, APC, PSMA7, DOK2, FAM91A1, CD55, TNRC6B, CSF2RB, RPLP0, TERF1, PRPF19, RPL10, CALM3, SEC13, ELOC, MAPK13, SELENON, DDB1, CTSS, HFE, SATB1, STK25, SQSTM1, POLR2J, HDAC1, PRKAA2, IL1R1, SP100, PDIA3, SPINT2, TXNDC15, ACTR3, AOC3, IPO9, AP1S3, SOX4, ELMO2, CDC73, CEACAM21, COG3, POM121, PSMB4, SIGLEC5, DDX6, BCAP31, PSMA5, STAT3, HLA-C, KCNA6, NSF, TSC22D1, HDAC3, PICALM, TPP2, FCGR3A, CKAP5, SEC61A1, HLA-DRB5, CDKN1B, ITM2B, NEDD4, COG7, ETS2, HLA-DOA, TECPR1, TFAP2C, BET1L, UBE2G2, TOP2B, HNRNPA3, MNDA, WDR1, CIITA, HSP90B1, MAPK14, SEC61B, MSN, RPS27, F5, SGK1, SFN, NUP214, CNIH2, ATAD3A, SFPQ, GTF2F1, UBE2D3, RAB10, CPAP, GTF2E2, AIMP1, NSMAF, NCSTN, BATF, APBB1IP, SYS1, AMBRA1, CCR2, HLA-DRA, FOS, SEC11A, HMOX1, ZC3HAV1, ECT2, MCM7, ENO2, SAR1B, STRN4, KDM1A, LAIR1, HERC2, IFNA21, NFATC1, CUL5, HNRNPK, TRAPPC9, RPL28, PRKAB2, IGSF8, TLR3, IRF5, CNTROB, PPP5C, FOXK2, DYNC1LI2, RER1, CDC42, TP53BP1, HGS, TBX21, SCAP, ACTA1, NF1, PLCG2, WIPF1, CLIC1, COMTD1, DCTN1, MSH2, KDELR1, PSAT1, ABCF1, HNRNPF, SREBF1, LGALS3, AP2B1, CSF1, NSD2, SLC39A4, GATA3, SCARA3, IGF1R, IFNAR2, FABP5, TAB1, TCTN2, LIFR, ARPC4, SLC25A3, LRPPRC, HNRNPH1, EPS8
